Gene lists read by software from the paper's tables and supplementary files (Rummagene). Names were converted to human gene symbols, whatever the organism studied; row order is not kept.

Genes (20): AKAP11 AP2A1 ATP7B INPP4A ST8SIA2 ANXA6 KCNK9 TRPC7 HSD11B1 SAP30BP F5 PPM1H MAN2A1 LTBP1 CNTN6 PANX1 DSC3 OPCML GLP1R TRAP1
Column: 1471-2156-9-54-S2.xls-Sheet1-Gene
Caption: Sample, SNP and STR marker specific data are summarized in Additional files 1, **2**  Additional file 2SNP marker information and allele frequencies for data from pooled Swedes and Finns, Swedes, Finns, and HapMap populations. The reference alleles for the frequency calculations are based on the minor allele frequencies in the pooled Finnish and Swedish data  Click here for file

Paper: PMC2527025
